Paper: PMC4992043
Gene lists read by software from the paper's tables and supplementary files (Rummagene). Names were converted to human gene symbols, whatever the organism studied; row order is not kept.

Column: 13105_2016_Article_492.nxml--Sirtuin
Caption: the oxidized form of nicotinamide adenine dinucleotide (NAD+) [6]. Seven homologs of yeast Sir2 (SIRT**1**)  Subcellular location, enzymatic activity, function, and selected non-histone target substrates for mammalian sirtuinsSIRT1SIRT2SIRT3SIRT4SIRT5SIRT6SIRT7
Genes (7): SIRT1, SIRT2, SIRT3, SIRT4, SIRT5, SIRT6, SIRT7
